Paper: PMC8264982
Source: Rummagene, which extracts columns of genes from supplementary tables. Genes are given as human symbols even where the study used another organism, and not in the table's order.

Column: 13045_2021_Article_1121.nxml--Actionable_mutation
Caption: Predictive biomarkers in NSCLC include anaplastic lymphoma kinase (ALK) fusion oncogene, ROS proto-oncogene **1**  Distribution of actionable mutations in advanced lung adenocarcinoma and available targeted therapies [9–18]KRASEGFRALKMETBRAF mutationsRETROS1NTRKHER2
Genes (7): RET EGFR ERBB2 ALK ROS1 MET KRAS
